Paper: PMC11380007
Gene lists read by software from the paper's tables and supplementary files (Rummagene). Names were converted to human gene symbols, whatever the organism studied; row order is not kept.

Column: main.nxml-Table_2-Benchmark
Genes (6): ATP5PF, F10, F5, F7, F8, F9
